Paper: PMC6731277
Source: Rummagene, which extracts columns of genes from supplementary tables. Genes are given as human symbols even where the study used another organism, and not in the table's order.

Column: 41467_2019_11955_MOESM4_ESM.xlsx-Dense-tiling_library-Region_category
Caption: anchor sites in the K562 cell line according to available Hi-C and CTCF ChIP-seq evidence30,4**1**  Supplementary Data 1
Genes (10): SMC3, GATA1, RAD21, SMC1A, RPS3A, RPS29, MYB, MYC, CTCF, RPS28
